Paper: PMC7858548
Source: Rummagene, which extracts columns of genes from supplementary tables. Genes are given as human symbols even where the study used another organism, and not in the table's order.

Column: 10875_2020_908_MOESM1_ESM.docx-0-4E-BP1
Caption: until use. Serum levels of 180 unique inflammation and immune response–related proteins (supplementary Table **S1**)  (DOCX 998 kb)
Genes (28): CDCP1, CCL23, AREG, BIRC2, BACH1, ARNT, CCL4, ARTN, CCL3, CCL25, CD40, CD244, CDSN, CD6, CD5, BTN3A2, NGF, CD8A, CD83, CCL11, CCL20, CCL28, AXIN1, CCL19, ADA, CKAP4, CLEC4A, CD28

Column: 10875_2020_908_MOESM1_ESM.docx-0-CLEC4C
Caption: until use. Serum levels of 180 unique inflammation and immune response–related proteins (supplementary Table **S1**)  (DOCX 998 kb)
Genes (29): RIGI, CST5, EGLN1, DPP10, CXCL12, CXCL6, CLEC7A, CSF1, EIF5A, DCBLD2, DGKZ, EDAR, CXADR, CLEC4D, S100A12, CXCL10, CXCL1, CNTNAP2, DFFA, EIF4G1, CLEC6A, CXCL5, CLEC4G, CX3CL1, DCTN1, CXCL11, DNER, DAPP1, CXCL9

Column: 10875_2020_908_MOESM1_ESM.docx-0-FAM3B
Caption: until use. Serum levels of 180 unique inflammation and immune response–related proteins (supplementary Table **S1**)  (DOCX 998 kb)
Genes (23): FCRL6, ICA1, IL10RA, GALNT3, GLB1, HNMT, GDNF, HSD11B1, IL10, FXYD5, IL10RB, IFNG, HCLS1, IL17A, FGF19, IL13, FCRL3, IFNLR1, IL12B, HGF, FGF2, IL12RB1, HEXIM1

Column: 10875_2020_908_MOESM1_ESM.docx-0-IL-17C
Caption: until use. Serum levels of 180 unique inflammation and immune response–related proteins (supplementary Table **S1**)  (DOCX 998 kb)
Genes (24): KLRD1, IL20RA, ITGA11, IL33, IRF9, LIF, IL18, IRAK1, CXCL8, IL6, LAMP3, IL4, IL2, KPNA1, IL5, IL2RB, ITGB6, JUN, IL7, ITGA6, ITM2A, LAG3, IRAK4, KRT19

Column: 10875_2020_908_MOESM1_ESM.docx-0-LIF-R
Caption: until use. Serum levels of 180 unique inflammation and immune response–related proteins (supplementary Table **S1**)  (DOCX 998 kb)
Genes (28): PPP1R9B, MILR1, NFATC3, PRKCQ, PIK3AP1, NTF3, OSM, NCR1, TNFRSF11B, PRDX1, PRDX3, CCL7, MMP10, PRDX5, PSIP1, NF2, MASP1, CCL2, CCL8, LY75, MGMT, NRTN, LILRB4, NTF4, CCL13, PLXNA4, PADI2, CD274

Column: 10875_2020_908_MOESM1_ESM.docx-0-PTH1R
Caption: until use. Serum levels of 180 unique inflammation and immune response–related proteins (supplementary Table **S1**)  (DOCX 998 kb)
Genes (27): TPSAB1, SULT1A1, SRPK2, TNFSF12, TSLP, TNFSF14, SPRY2, SIT1, TANK, TNFSF10, SH2B3, SLAMF1, TNFSF11, TNFRSF9, TGFA, TNF, TREM1, ZBTB16, TRIM5, SH2D1A, STC1, SIRT2, TRIM21, TRAF2, KITLG, VEGFA, LTA

Column: 10875_2020_908_MOESM1_ESM.docx-3-ElasticNet
Caption: until use. Serum levels of 180 unique inflammation and immune response–related proteins (supplementary Table **S1**)  (DOCX 998 kb)
Genes (22): IL18, KLRD1, IL10, CLEC6A, CCL20, CKAP4, ITM2A, LAG3, CXCL11, CD28, BTN3A2, CCL19, LILRB4, IL5, CXCL10, CD83, IL12RB1, SH2D1A, FCRL6, CXCL9, MILR1, CXCL5

Column: 10875_2020_908_MOESM1_ESM.docx-4-ExtremeGradientBoosting
Caption: until use. Serum levels of 180 unique inflammation and immune response–related proteins (supplementary Table **S1**)  (DOCX 998 kb)
Genes (68): HSD11B1, ZBTB16, CCL28, GALNT3, IFNLR1, CD244, DCBLD2, CD5, CDSN, EDAR, PTH1R, CXCL11, CXCL9, CCL3, CXCL5, CCL25, BACH1, CLEC6A, CXCL10, CXADR, CD28, IL10, CLEC4A, TRIM5, CCL11, IL7, NCR1, PSIP1, TNFSF10, CST5, LAG3, GDNF, KRT19, CD83, CXCL8, CLEC4G, TNF, CCL20, IL5, CKAP4, CLEC7A, TANK, PIK3AP1, KLRD1, ITGA6, CCL19, LIF, LILRB4, TNFSF11, DNER, SH2D1A, NFATC3, MASP1, CCL4, HEXIM1, HNMT, ITM2A, IL18, FCRL6, MGMT, BTN3A2, LTA, MILR1, IL12RB1, DPP10, EIF4G1, ITGA11, PLXNA4
